Paper: PMC8713881
Gene lists read by software from the paper's tables and supplementary files (Rummagene). Names were converted to human gene symbols, whatever the organism studied; row order is not kept.

Column: jir-14-7359.nxml--Gene_ID
Caption: a strong enrichment in the genes of cell proliferation, including H2AFZ, TOP2A, and MKI67 (**Table 4**)  Differentially Expressed Genes (Top20) in Fibroblast 2#H2AFZSTMN1TOP2ANUSAP1CENPFMKI67PTTG1HIST1H4CCDKN3BIRC5CKAP2TPX2HMGB2UBE2CSMC4PCLAFANLNCCNB1MT2AASPM
Genes (20): H4C3, MKI67, H2AZ1, TPX2, TOP2A, NUSAP1, CENPF, SMC4, CDKN3, CKAP2, MT2A, PCLAF, ANLN, CCNB1, ASPM, HMGB2, BIRC5, UBE2C, PTTG1, STMN1
